Gene lists read by software from the paper's tables and supplementary files (Rummagene). Names were converted to human gene symbols, whatever the organism studied; row order is not kept.

Genes (472): A2M, ABCB6, ABHD14B, ACAT2, ACLY, ACOT7, ACP1, ACTB, ACTR1A, ADD1, ADD2, ADH5, ADK, ADSL, AHCY, AHNAK, AHSG, AIDA, AK1, AKR1A1, AKR1C3, AKR7A2, ALAD, ALB, ALDH16A1, ALDH1A1, ALDH9A1, ALDOA, ALDOC, AMY1A, ANK1, ANXA1, ANXA2, ANXA4, ANXA5, ANXA7, AP1B1, AP2B1, APEH, APRT, AQP1, ARF1, ARG1, ARHGAP1, ARHGDIA, ARHGDIB, ARPC4, ASL, ATIC, ATP2B1, ATP2B4, ATP5F1B, ATP6V1A, ATP6V1B2, AZGP1, BID, BLMH, BLVRA, BLVRB, BPGM, BPIFB1, BPNT1, BROX, BSG, C9orf40, CA1, CA2, CA3, CALM1, CALML5, CAND1, CAP1, CAPN1, CAPNS1, CAPZA1, CAPZA2, CAPZB, CARHSP1, CARM1, CASP14, CAST, CAT, CBR1, CCS, CCT2, CCT4, CCT5, CCT8, CD44, CD59, CDC37, CFL1, CIAO2A, CIB1, CLIC1, CLNS1A, CLTC, CMPK1, CNDP2, CNRIP1, COPS2, COPS3, COPS4, COPS6, COPS8, CPNE1, CPPED1, CRK, CRLF3, CSE1L, CST6, CSTA, CTSD, CUTA, CYB5A, CYB5R3, CYRIB, CZIB, DARS1, DBNL, DCTN2, DCUN1D1, DDB1, DDI2, DEFA3, DNAJA4, DNPEP, DNPH1, DPP3, DTYMK, ECM1, EEF2, EIF4A2, EIF6, ELOB, EML2, ENDOD1, ENO1, ENO2, EPB41, EPB42, ESD, FABP5, FAF1, FAH, FASN, FBXO7, FH, FKBP4, FLG2, FLOT1, FLOT2, FSCN1, G6PD, GAPDH, GCLC, GCLM, GDI1, GDI2, GET3, GFUS, GGCT, GLO1, GLOD4, GMFB, GMFG, GMPPB, GMPR, GNB1, GNPDA1, GOT1, GPI, GPS1, GPX1, GPX4, GRHPR, GSN, GSR, GSS, GSTO1, GSTP1, GUK1, GYPA, GYPC, H2BC12, H4C1, HAGH, HAL, HBA1, HBB, HBD, HBG1, HEBP1, HMBS, HPCAL1, HPRT1, HSP90AA1, HSP90AB1, HSPA1B, HSPA4, HSPA5, HSPA8, HSPB1, ID1, IDE, IGBP1, IL18, IPO5, IPO7, IPO9, ISOC1, KEL, KPLCE, KPNB1, LALBA, LASP1, LCN1, LCP1, LDHA, LDHB, LGALS7, LMNA, LTA4H, LTF, LXN, LYPLA1, LYZ, LZIC, MAN2C1, MAT2B, MDH1, MINDY3, MPP1, MPST, MTAP, MVD, MYH9, MYL4, NACA, NANS, NAP1L1, NAP1L4, NAPA, NAPRT, NAXE, NCCRP1, NCEH1, NCSTN, NIF3L1, NIT1, NIT2, NME2, NPEPPS, NPL, NQO2, NRAS, NSFL1C, NUDCD2, NUDT2, NUDT5, OLA1, OTUB1, OXSR1, P4HB, PA2G4, PAFAH1B1, PAFAH1B3, PAICS, PARK7, PCBP1, PCMT1, PDCD5, PDCD6, PDCD6IP, PDXK, PDXP, PEBP1, PEF1, PEPD, PFAS, PFDN4, PFKL, PGAM1, PGD, PGK1, PGLS, PGM2, PGM2L1, PGP, PIN1, PIP, PITHD1, PITPNA, PITPNB, PKLR, PKM, PLIN3, PNP, POF1B, PPA1, PPCS, PPIA, PPIL1, PPIL3, PPM1A, PPP1R7, PPP2CA, PPP2R1A, PPP6C, PRDX1, PRDX2, PRDX5, PRDX6, PRMT5, PRPS1, PRPSAP1, PRPSAP2, PSMA1, PSMA2, PSMA3, PSMA4, PSMA5, PSMA6, PSMA7, PSMB1, PSMB2, PSMB3, PSMB4, PSMB5, PSMB6, PSMB7, PSMC1, PSMC2, PSMC3, PSMC4, PSMC6, PSMD1, PSMD10, PSMD11, PSMD12, PSMD13, PSMD14, PSMD2, PSMD5, PSMD6, PSMD7, PSME1, PSME2, PSMF1, PTGES3, PTPA, PURA, QDPR, QNG1, RAB11B, RAB18, RAB1A, RAB1B, RAB2B, RAB5C, RAB8A, RAD23A, RAN, RAP1B, RAP2B, REXO2, RFESD, RGS10, RHCE, RNF123, RNH1, RPE, RPIA, RPS27A, RSU1, RTCA, RUVBL1, RUVBL2, S100A14, S100A8, S100A9, SBSN, SCRN1, SEC14L2, SELENBP1, SEMA7A, SERPINB1, SERPINB12, SERPINB3, SERPINB6, SFN, SGTA, SH3GLB2, SHPK, SIRT2, SKP1, SLC14A1, SLC2A1, SLC4A1, SNCA, SOD1, SPRR1A, SPTA1, SPTB, SRI, ST13, STAMBP, STIP1, STMN1, STOM, STX7, SYNGR1, TAGLN2, TALDO1, TANGO2, TATDN1, TBCA, TBCB, TBCEL, TCP1, TGM1, TGM2, TGM3, THOP1, TKFC, TKT, TMOD1, TP53I3, TPI1, TPM1, TPM3, TPP2, TUBA1B, TUBB4B, TXN, TXNL1, TXNRD1, UBA1, UBA3, UBA5, UBAC1, UBE2H, UBE2L3, UBE2M, UBE2N, UBE2O, UBE2V1, UBE2V2, UBR4, UBXN1, UCHL3, UCHL5, UGP2, UROD, UROS, USP14, USP15, USP5, USP9X, VCP, WARS1, WBP2, WDR77, WIPI2, XPO1, XPO7, YOD1, YWHAB, YWHAE, YWHAG, YWHAQ, YWHAZ
Column: mbc-33-br21-s003.xlsx-Table_S1-Unnamed_2
Caption: Click here for additional data file

Genes (330): AARS2, ABAT, ABCB7, ABHD10, ABHD11, ACAA2, ACAD9, ACADM, ACADSB, ACAT1, ACO2, ACOT2, ACSS3, AFG3L2, AIFM3, AK2, AK3, AK4, AKAP1, ALDH18A1, ALDH1L2, ALDH4A1, ALDH5A1, ALDH6A1, ALKBH7, APOOL, ARG2, ATAD3A, ATAD3B, ATAD3C, ATP5F1B, ATP5IF1, ATP5ME, ATP5MG, ATP5MGL, ATP5MK, ATP5PB, ATP5PD, ATP5PF, ATP5PO, ATPAF1, BCAT2, BCKDK, BDH1, BPHL, CA5B, CCDC90B, CHCHD10, CHCHD4, CHCHD5, CHCHD6, CISD1, CLPP, CMC2, CMC4, COA1, COA3, COA5, COQ4, COQ8A, COX14, COX15, COX16, COX20, COX4I1, COX5B, COX6A1, COX6B1, COX6C, COXFA4, COXFA4L2, CPOX, CPT1A, CS, CYCS, D2HGDH, DBT, DHFR2, DHTKD1, DIABLO, DLAT, DMAC2, DMGDH, DNAJC11, ECHDC2, ECHS1, ECI1, ETFA, ETFB, EXOG, FASTKD2, FASTKD4, FDX1, FDXR, FH, FMC1, FOXRED1, GATB, GATM, GCDH, GHITM, GLRX5, GLUD2, GPAM, GPAT2, GPD2, GPT2, GRPEL1, GRPEL2, GRSF1, GTPBP3, GTPBP8, HADH, HADHA, HCCS, HDHD5, HIBCH, HINT2, HKDC1, HMGCS2, HSPD1, HTRA2, IARS2, IBA57, IDH2, IDH3A, IDH3B, IFI6, IMMP1L, IMMP2L, IMMT, KGD4, L2HGDH, LACTB, LETM1, MAIP1, MALSU1, MCAT, MCCC1, MCCC2, MCU, MDH2, ME2, MECR, MFN1, MFN2, MGARP, MGME1, MICOS10, MICU1, MIGA1, MIPEP, MMAB, MPC1, MRM1, MRM3, MRPL1, MRPL10, MRPL11, MRPL12, MRPL14, MRPL15, MRPL19, MRPL20, MRPL22, MRPL28, MRPL37, MRPL38, MRPL39, MRPL41, MRPL45, MRPL47, MRPL48, MRPL51, MRPL53, MRPL54, MRPL57, MRPL9, MRPS11, MRPS15, MRPS2, MRPS21, MRPS22, MRPS25, MRPS28, MRPS34, MRPS5, MRPS6, MRPS7, MRPS9, MT-CO1, MT-CYB, MT-ND4, MTARC1, MTCH2, MTERF1, MTFP1, MTG1, MTHFD1L, MTHFD2, MTIF2, MTX1, MTX3, NADK2, NAGS, NDUFA10, NDUFA11, NDUFA7, NDUFA8, NDUFAF2, NDUFAF4, NDUFAF8, NDUFB11, NDUFB6, NDUFB8, NDUFB9, NDUFC1, NDUFC2, NDUFC2-KCTD14, NDUFS1, NDUFS2, NDUFS4, NDUFS8, NDUFV3, NME4, NMNAT3, NOA1, NUBPL, OSGEPL1, OTC, OXA1L, OXCT1, PC, PCCA, PCK2, PDHA1, PDHA2, PDP2, PDPR, PET100, PGAM5, PHYKPL, PITRM1, PMPCA, PMPCB, POLG, POLRMT, PPA2, PPIF, PPM1K, PRDX5, PTCD1, PTCD3, PTPMT1, PTRH2, PYROXD2, RARS2, RBFA, RHOT2, RMND1, SARDH, SCO2, SDHAF1, SDHAF3, SFXN1, SFXN2, SFXN3, SLC25A13, SLC25A14, SLC25A16, SLC25A23, SLC25A24, SLC25A26, SLC25A27, SLC25A3, SLC25A31, SLC25A32, SLC25A34, SLC25A4, SLC25A42, SLC25A46, SLC25A5, SLC25A51, SLC25A52, SLC25A6, SOD2, SQOR, SSBP1, STARD7, STMP1, SUCLA2, SYNJ2BP, SYNJ2BP-COX16, TACO1, TEFM, TFAM, TFB2M, TIMM10, TIMM23, TIMM44, TIMM8A, TIMM9, TMEM11, TMEM126B, TMLHE, TOMM20, TOMM22, TOMM5, TOMM6, TOMM70, TOP1MT, TRAP1, TRIT1, TRMU, TRNT1, TST, TTC19, TUFM, TXN2, UCP2, UQCRC1, UQCRC2, UQCRFS1, UQCRQ, VARS2, VDAC2, VDAC3, WARS2, YJEFN3, YRDC
Column: mbc-33-br21-s003.xlsx-Table_S2-Unnamed_1
Caption: Click here for additional data file

Paper: PMC9635303
